Paper: PMC3623615
Source: Rummagene, which extracts columns of genes from supplementary tables. Genes are given as human symbols even where the study used another organism, and not in the table's order.

Column: grsb-7-2013-041.nxml--Gene_symbol
Caption: genes based on fold change, 16 genes (80%) were categorized into IRGs on Interferome (**Table 2**)  Top 20 upregulated genes based on fold change in transcriptome dataIDO1CXCL10IRF1GBP5ITKICAM1APOL6TMEM140PARP9GBP2CTSSCXCL9TRIM21GBP1CCL2DTX3LPSMB9CCDC68APOL1PDCD1LG2
Genes (20): DTX3L, GBP5, ITK, PARP9, GBP2, ICAM1, PSMB9, CXCL10, CCL2, TRIM21, PDCD1LG2, IRF1, APOL1, IDO1, APOL6, CXCL9, CCDC68, GBP1, CTSS, TMEM140
